Paper: PMC6544344
Gene lists read by software from the paper's tables and supplementary files (Rummagene). Names were converted to human gene symbols, whatever the organism studied; row order is not kept.

Column: pone.0217421.s007.xlsx-S4_Table-Target_Gene
Caption: 10,787 interactions. Of these, 2,009 were validated interactions for 774 target genes on miRTarBase (**S4 Table**)  Predicted miRNA target genes in AMP, validated in miRTarBase.(XLSX)  Click here for additional data file
Genes (776): MARCHF5, BRMS1L, TNRC18, IRS1, RNF38, IPMK, ABL2, RUNX3, SOCS5, AKAP12, PLEKHF2, UBTF, MYADM, TUBD1, TMEM47, CBX5, CRP, TMEM43, TRAF6, ARSL, MSN, SIK3, CHD1, B3GALT5, KCNK5, RHOBTB3, LILRB2, PALS1, PDIK1L, ZNF428, RBM33, GJD2, CCNG1, GASK1A, VDR, SPATA13, SPSB1, BCL2L1, PRKX, EDN3, SPTY2D1, MPDU1, RBM12B, SLC44A1, CDKN2AIP, CRAMP1, FAM216B, PCDH7, MNT, RBMY1D, CSNK1E, CRCP, GXYLT1, SAR1A, MTX3, STYX, SETD1B, TVP23C, GPM6B, SBF1, SNRK, PNRC2, MED24, ZNF280B, STARD4, AHDC1, SPRING1, LYRM7, SOWAHA, SETD5, MBLAC2, ATXN7L3B, ZNF592, TATDN2, HNRNPA2B1, P3H2, CREBZF, RAB5B, MED28, TXLNA, NHLRC2, ATG10, FGF7, GRB10, SIRPA, SLITRK4, IGF1R, B4GALT6, ZIC5, HSPA4L, SCN4A, OSTM1, POFUT1, KDELR1, BLOC1S6, LARP1, PHF13, RTF1, FZD4, TNKS2, GDI1, DONSON, RNASEL, NDUFS2, MIS18A, CPLANE1, ASCC1, CHST15, RREB1, DSN1, RNF111, OTUD4, C9orf78, NECAB1, SEC22C, SRSF2, TTC33, ADGRL1, GIGYF1, KIAA0232, CRPPA, PCGF3, RAB7A, CD164, TIPIN, MGAM, EIF2B5, NUFIP2, C21orf91, HSPA1B, SYTL4, FOXK1, B4GALT5, USP25, PALM2AKAP2, PEAK1, DNAJB6, IQCE, ETS1, C9orf40, TAOK1, ACBD3, SBK1, H2BC21, PRSS23, UBE2Z, NUMB, ZNF483, C2CD2, ZFP1, SGMS2, VSIR, TMOD2, MEF2D, TNRC6B, SEC24A, ZNF292, PDP1, WDTC1, ANKRD40, AJAP1, PPP1CB, ARL3, SLC43A3, KHDC4, SLC7A11, NCBP2, MYLIP, ATP2A2, GPRIN3, TCF7L2, ABI2, VMA22, PCNX1, PAGR1, PABPN1, STARD13, KCNB1, YY1, BEX4, ARF3, TMEM167A, ACOX1, PIKFYVE, BRIX1, POFUT3, BAK1, YIPF6, NUDT3, TGFBR2, KPNA4, NCOA3, MRPS16, TRIP13, PRRC2B, TPD52, PHAX, MIDN, TENT4B, ZBTB46, FURIN, PSME3, ANKRD44, WSB2, IL6R, TSPAN2, GFRA1, HIF1A, RAP2B, SQSTM1, FBXO45, SMCHD1, GRIN2A, MRPL19, ENPP5, GYPA, ZNF148, RAB1A, PHF12, IL1RAPL1, EAF1, BCL2L14, CAPZA1, ZDHHC21, ATP6V1G3, ENDOD1, WDR26, CCDC174, PHF19, MAX, HEMK2, RNMT, RBPJ, USF3, CLIC4, VPS28, TFCP2, THRB, CCSAP, MAP3K2, ZNF117, MOSMO, FOXN2, LLPH, ZBTB7A, CREBRF, PPARGC1A, AGPS, BCL2L11, SRSF1, GGCX, NR3C1, CTDNEP1, ZNF106, CYTIP, GNA13, ATP8A2, CD46, DCP2, GNAI1, SS18, HMGN1, SLC1A4, LSM14A, ELOF1, CSMD2, TEX261, SELENON, SPRY4, MAPK6, CEMIP2, KLHL23, LAMTOR3, WAPL, RXRA, FHOD1, IP6K1, TSC22D2, MAGI3, ADAM9, OPN5, SLC36A1, ESCO2, PLEKHA2, WNK3, CPSF6, RNF20, CRTAP, SRSF11, RAB2B, G3BP1, PTPN1, PDE5A, SOD2, FBXO28, CCNT1, RIMOC1, CLIC6, CYP27C1, SRGAP2, ORMDL2, SYNCRIP, RCOR1, ATXN2, ZC3H12B, SYNGR2, NPTXR, ARNT, EPG5, CTTNBP2NL, ST6GAL2, C1orf216, NEURL4, YPEL2, LARP4B, ARMH3, ZBTB24, STARD8, ABHD5, SAMD12, RASSF6, FASLG, DYNLL2, MIER1, SEC61A1, DDHD1, GRPEL2, MORC4, CALM3, PANK3, KLF10, SVOP, ITPRIPL2, VPS8, PTPN3, LDLR, E2F3, ID2, TWIST1, PAK6, ZBTB20, VENTX, ZNF12, STS, MRPS25, ZC3H6, PCNP, RMND5A, KLHL42, SPDYE1, VEGFA, SLC5A7, TRPC5, PHF1, SLC31A1, BTG1, ANTXR2, ARL4C, GDNF, SUMO1, FKBP1A, TNFRSF10B, PLAGL2, SYT2, NEXMIF, SLC37A3, PHF8, MLXIP, DAB2IP, PTBP3, LRPAP1, OTUD1, USP9X, ZNF708, B3GALNT2, AIMP1, RXRB, HBP1, RTL10, ABHD18, PPARGC1B, RERE, WDR1, PPP2R5E, TIPRL, IGFBP5, RAPH1, ST6GALNAC3, NSUN3, CD276, PIP4K2C, ZBTB18, SF1, RBBP5, CD59, ANGEL2, TMEM63A, SV2B, SMC5, ASH1L, TOB2, HHIP, SP1, KPNA2, TMEM154, RNF11, ELK1, CHSY1, HYCC2, PCMTD1, MRAS, TPM3, DIDO1, VGLL4, ARID5B, NFATC2, SLC35B4, CALHM5, CREBL2, SPATA6, ZNF275, MPP2, SPTLC2, CD19, ESYT2, PHKA1, WSCD2, RBMY1E, MGAT5, MACC1, ATXN7L3, TSN, PADI2, KIAA1143, CKAP4, SWAP70, UNC119B, FOXP4, TP53INP1, AKAP8, DNAJB9, ZMYM2, FOXO1, ALDH1A3, COBLL1, NDRG4, EIF1AX, SGIP1, VAC14, SMARCC1, MREG, ZNF562, PPARA, SLC38A2, EPM2AIP1, TAL1, ADAMTS9, ZNF264, KLHL3, RBMY1F, RABGAP1, LCOR, CDH6, THBS1, SHMT1, JARID2, TNRC6A, KSR2, TNRC6C, NDUFS1, ZNF670, EIF5, CHEK1, PPTC7, ARL6IP6, STRBP, GRIK2, RBMY1J, KCNJ3, CYP2W1, MTF1, SFTPB, GHITM, VANGL1, PAIP1, PTP4A2, LIMD2, TESPA1, CACUL1, FOXL1, SPIRE1, MFSD6, CRK, ZNF641, PRRC1, PAK2, SOX12, IL6ST, HNRNPF, ARHGAP29, CKS1B, GPC4, FAM117B, CLEC4D, AKAP11, ATP6V1B2, RBMY1A1, TLCD5, DAZAP1, CEP135, ZBTB34, STK25, NPAT, SRRM4, TIMM8B, NAV1, UBE2D4, RNF115, BICDL1, SNRPB, FAM177A1, ONECUT3, SLC38A1, CNOT4, MATN1, EPB41, CLDN10, SENP2, LACTB, JPH2, TANK, DOK6, DMXL1, SUB1, ARF1, SLC35H1, ZBTB37, CAPNS1, ZNF507, POU4F1, PODXL, BACH2, ZDHHC17, ARL6IP1, SHROOM3, YPEL4, SLC35F5, PLAG1, DBT, CYLD, NRAS, NWD1, GNA14, PTCHD1, NLRP8, UBE2H, GABPB1, HOXD9, AFG2A, ABCC6, ZMAT4, PHF6, ZNF451, OCLN, RHOQ, PPIA, CFL2, SLC7A14, AMMECR1, HLA-B, SRSF7, CBX3, SESTD1, WARS2, PLEKHM1, C1orf56, WDR33, QSOX2, SPOPL, KCNC4, MAPK1IP1L, FRAT2, ADAM22, CDK6, MYO1C, PPM1F, CCDC149, SCML4, SF3B3, QKI, RAPGEF1, WDR72, MTHFD2, APAF1, CBX6, DYRK2, MLEC, TRAF5, SKA2, FHIP2A, SLC25A12, SMU1, TNFSF9, ZNF396, CLPB, DCAF10, CHAC1, BMP2, PLCG1, SPCS2, SLC6A4, ICA1L, GID4, ATXN3, ZBTB33, SLC4A2, BAG4, ARF6, RAB1B, E2F8, CCDC117, PLCL1, MESD, KLHL15, BHLHE40, SEMA4C, SPOCK2, KIF5C, GPX6, COPS7B, G3BP2, SLC16A4, CORO7, RIMS3, PPP1R11, MOBP, STK36, RBM41, SYNRG, LIMK1, MDK, KDM5A, TMEM101, ARL10, CASD1, ZNF445, SF3A3, SLC12A2, ZDHHC5, HDHD2, CNBP, LANCL3, MCTS1, GAN, RDX, PMAIP1, RBMY1B, EIF5AL1, MAP1S, PTMA, CERT1, GALNT3, CCN2, HIC2, UBQLN1, NFIX, REEP3, PRELP, METTL16, CANX, FGF9, LNPEP, LIMD1, NASP, PPP1R9B, ELAVL1, LILRB1, REPS2, CISD2, NFAT5, SCML2, STAM, MAK16, VAPB, CELF1, TMEM178B, CSRNP3, BSN, NUAK2, MRE11, RBM38, HECTD1, SLC16A10, NPHP3, EGR3, LMX1A, VPS26B, C19orf47, ZNF551, SOX3, YWHAG, PTGFR, NAP1L1, KCNK3, STX1B, CRLS1, TSPAN14, VPS13D, SLC5A8, BACH1, FYTTD1, MCL1, SEMA3E, SLC6A6, PIK3R1, TMEM254, ICAM1, TRIM44, RUFY2, CCDC169, GDF6, ULK1, ASS1, YWHAZ, YOD1, GRK5, NR2C2, LASP1, SMIM15, CD2AP, RGS2, BMP2K, PTGES3L, PTPN9, PAX3, ABL1, HCFC1, MARCHF9, LNPK, TBX4, SKIL, ATP6V0E1, ERCC6L, EEIG2, CCN4, PLCXD1, PRRT2, MTPN, NR5A2, KCNA4, CDKN1A, ARK2N, SNRPD3, CD274, ZNF460, PSME4, FOXL2NB, HMGA2, CRB2, PTGES, ITGA2, LRRC58, PAPPA, KIF13A, DCX, F2RL2, PAG1, NAA50, PNN, HLF, UBE2N, LFNG, MAFK, GTPBP2, SSH3, YIPF4

Column: pone.0217421.s005.xlsx-S2_Table-Hit_in_Query_List
Caption: (S2 Fig). Additional pathways involved genes associated with mechanisms of the immune response regulation (**S2 Table**)  miRNA modulated pathways in PDAC.(XLSX)  Click here for additional data file
Genes (12): AICDA, JAK3, PF4V1, ITGAL, PTPRC, HLA-DOA, ITK, PIK3CD, CYBB, SPN, CD244, BCL2

Column: pone.0217421.s005.xlsx-S2_Table-Unnamed_11
Caption: (S2 Fig). Additional pathways involved genes associated with mechanisms of the immune response regulation (**S2 Table**)  miRNA modulated pathways in PDAC.(XLSX)  Click here for additional data file
Genes (12): HLA-DOA, LILRB1, PTPRC, JAK3, RASGRP3, ABCA13, POU2F2, BTNL8, PIK3CD, ITGA6, SPN, ITK

Column: pone.0217421.s005.xlsx-S2_Table-Unnamed_12
Caption: (S2 Fig). Additional pathways involved genes associated with mechanisms of the immune response regulation (**S2 Table**)  miRNA modulated pathways in PDAC.(XLSX)  Click here for additional data file
Genes (13): HLA-DOA, PIK3CD, KLRF1, DOK3, PTPRC, JAK3, CR2, CR1, CD19, CD2, ITGA6, RASGRP1, PLCB2

Column: pone.0217421.s005.xlsx-S2_Table-Unnamed_13
Caption: (S2 Fig). Additional pathways involved genes associated with mechanisms of the immune response regulation (**S2 Table**)  miRNA modulated pathways in PDAC.(XLSX)  Click here for additional data file
Genes (12): ITGAL, CD3G, CR2, GNG7, CD19, CD22, PF4V1, BCL2, SLAMF6, PIK3CD, CIITA, KBTBD8

Column: pone.0217421.s005.xlsx-S2_Table-Unnamed_14
Caption: (S2 Fig). Additional pathways involved genes associated with mechanisms of the immune response regulation (**S2 Table**)  miRNA modulated pathways in PDAC.(XLSX)  Click here for additional data file
Genes (13): CD22, CD247, CD8A, ITGAL, GNGT2, CCL5, MAP4K1, CD19, CD1D, TLR7, PTPRC, CD300LB, TLR6

Column: pone.0217421.s005.xlsx-S2_Table-Unnamed_15
Caption: (S2 Fig). Additional pathways involved genes associated with mechanisms of the immune response regulation (**S2 Table**)  miRNA modulated pathways in PDAC.(XLSX)  Click here for additional data file
Genes (13): ITGAL, CD8A, SLC7A11, MAP4K1, PLCB2, CD22, CD72, CD19, PIK3R6, SELL, CD2, SIGLEC10, TLR6

Column: pone.0217421.s005.xlsx-S2_Table-Unnamed_16
Caption: (S2 Fig). Additional pathways involved genes associated with mechanisms of the immune response regulation (**S2 Table**)  miRNA modulated pathways in PDAC.(XLSX)  Click here for additional data file
Genes (12): LILRB1, CD3G, LILRB4, CD79A, CD2, TNFRSF13C, ITGAL, CCR6, PIK3R5, MAP4K1, PRKCB, VPREB3

Column: pone.0217421.s005.xlsx-S2_Table-Unnamed_17
Caption: (S2 Fig). Additional pathways involved genes associated with mechanisms of the immune response regulation (**S2 Table**)  miRNA modulated pathways in PDAC.(XLSX)  Click here for additional data file
Genes (7): CD6, CD79A, SIRPG, SELL, ITK, CCR7, CD8A

Column: pone.0217421.s005.xlsx-S2_Table-Unnamed_18
Caption: (S2 Fig). Additional pathways involved genes associated with mechanisms of the immune response regulation (**S2 Table**)  miRNA modulated pathways in PDAC.(XLSX)  Click here for additional data file
Genes (7): CD160, GNG7, CD84, KLRF1, CD8A, TXK, CD19

Column: pone.0217421.s005.xlsx-S2_Table-Unnamed_19
Caption: (S2 Fig). Additional pathways involved genes associated with mechanisms of the immune response regulation (**S2 Table**)  miRNA modulated pathways in PDAC.(XLSX)  Click here for additional data file
Genes (7): SELL, SLAMF6, TIGIT, GNGT2, KLRK1, JAK3, MS4A1

Column: pone.0217421.s005.xlsx-S2_Table-Unnamed_20
Caption: (S2 Fig). Additional pathways involved genes associated with mechanisms of the immune response regulation (**S2 Table**)  miRNA modulated pathways in PDAC.(XLSX)  Click here for additional data file
Genes (6): PI3, CD22, PTPRC, CD1D, CD2, PRKCB

Column: pone.0217421.s005.xlsx-S2_Table-Unnamed_21
Caption: (S2 Fig). Additional pathways involved genes associated with mechanisms of the immune response regulation (**S2 Table**)  miRNA modulated pathways in PDAC.(XLSX)  Click here for additional data file
Genes (7): PIK3CD, CD48, CD3G, CD36, PTPRC, CD226, CX3CR1

Column: pone.0217421.s004.xlsx-S1_Table-Target_Gene
Caption: and “very high” interaction probability. Of these, 1,355 genes were validated targets in miRTarBase (**S1 Table**)  Predicted miRNA target genes in PDAC, validated in miRTarBase.(XLSX)  Click here for additional data file
Genes (1348): HOXA10, ZNF790, REEP3, CDC25B, TOR2A, MMACHC, USP46, FZD9, MRPL36, PAPOLA, SLC41A2, NRG4, GEMIN6, TGFBR2, GAS1, UBE2B, HASPIN, RAB11FIP4, DSC3, NME2, HSD3B7, DEK, HIRIP3, HOXB6, TGFBR1, BCAS4, UBTF, PPL, RCC2, TIFA, LUZP2, ZNF383, CTDNEP1, DACH1, LAMA5, SLC38A2, PPARA, TAF1D, ZDHHC24, DDX3X, HYCC1, TTPAL, IGSF9, SP1, SLC35F1, UGGT1, CDK4, PPP2R1A, ERRFI1, UBXN2A, NUP155, PDGFRA, IGBP1, RBM47, POFUT3, LPAR2, WRN, RLIM, SNAPIN, RASSF9, VPS35, FAM107B, PLEC, RBM23, ABCG8, SNX5, NONO, ZNF747, MSMO1, NCOA4, APEX1, PPM1K, TBXA2R, HSPA6, APAF1, SLC30A7, RPF2, SRD5A3, MISO1, LSM1, ATP5F1A, METTL8, MTMR10, HSPA4L, CCDC125, MYORG, ZFP36L1, PEG10, KHSRP, SLC38A1, NARF, TFIP11, RAB34, CD226, TMEM41B, INO80, RAP2C, PPP2CB, ZNF749, MYC, TEDDM1, ARL5A, VAV2, CEBPG, MICA, NLN, NCKAP1, DNAH17, P2RY2, MYH11, KAT7, PTPN4, GNG12, SLC45A4, UHMK1, TRIP10, PPARD, RPAP2, PPM1L, KIAA1191, ERGIC1, CD19, SPAM1, RPL18A, DDX19A, ARHGEF26, POTED, SNX29, ACTB, GARIN1A, SNX22, MAP1B, SMAD7, SH3PXD2A, GEN1, GHITM, ATXN1, RESF1, NR2F6, FBXW8, ACADL, CXorf38, PTGES2, BORCS7, SLC35E2B, BTD, NR4A2, ZNF281, CRIPTO3, ARMH3, SSX2, HHIPL1, WFDC8, DCAF12, PPIL6, SAMD12, MCRIP2, SALL1, PLLP, SETD5, FNDC3B, ZIC5, TNS1, CEP20, SNRPD1, SNAPC3, CREB5, IRAK3, RRN3, LAPTM4A, C21orf58, ULK2, NR1I2, KLHDC8A, ASPA, RBM38, SUGT1, ZNF619, INAFM1, ZNF124, ZNF70, MRI1, GPI, CCNE1, NANP, CRK, ARL6IP1, STX3, GP2, MYOM2, TRAM2, MKNK2, FEM1A, USP25, DNTTIP2, GTF3C6, MAZ, NUFIP2, ASB1, CDKL2, SFXN1, B3GALNT2, MYPN, POLD3, RASA4, RHOQ, OCLN, MAP3K21, TSR1, AKIRIN2, STX6, AKAP11, DDX19B, ZNF639, ACTN4, SFXN2, TPBG, TGIF2, MEPCE, UBE2D3, SHOC2, PTPN14, PFAS, TRIM72, CALM3, FBLN5, CHEK2, DHX40, GRK2, GLRX5, MTO1, PCDHB16, PEDS1-UBE2V1, BCL2L15, DDX6, SVOP, SLC16A1, FGF19, IRAK4, EPS15L1, PIM3, ITCH, RFLNB, BTF3L4, SMUG1, FGFRL1, BAK1, AKT1S1, SPRYD4, HSP90AA1, PDIA3, CSE1L, PSD3, SEC61A1, BRI3BP, BAX, H3-5, METTL14, TSPAN31, PDZRN4, ZNF431, NIBAN2, SUPT4H1, SFMBT2, ZNF324B, PLXNA1, HSPA8, SDE2, GPAM, ZER1, MSANTD3, VCAM1, LEPROT, SNRNP35, CRPPA, CDKN1A, TRAPPC2B, CCDC169, ZNF713, CARD8, TANGO2, SDK2, LNX2, TECPR2, TGS1, HOOK3, JMY, STX16, QKI, IGFBP5, LIMS2, ZNF805, TMEM167A, SIGLEC14, EFNB1, TRIM45, MB21D2, GCM1, TP53INP1, TSPYL1, SEM1, ZNF490, PPP2CA, TOMM40L, TPPP, SZRD1, RNF152, CLDN4, HAPSTR1, DSN1, RGS9BP, MYLIP, APOLD1, JAK2, CNNM3, TPRA1, KDM2A, NXN, C1GALT1C1, RPS6KA5, IL17RB, RSL1D1, ZSCAN29, JUND, DUSP28, IFNA6, DCAF7, HSD17B13, CLCN5, GTPBP10, TMPRSS4, MORN4, MLXIP, RALY, EEPD1, ZNF275, GLG1, CPNE5, LRRC3C, HRNR, PCTP, BCKDK, BRSK2, ZNF101, HMOX1, LSG1, POLR1F, ERH, HEXA, MAT2A, DNAJC28, TFDP2, MACC1, PLCG1, BCL2L11, TFAM, CNOT4, CCSAP, UGT2B7, IHO1, MSANTD2, RTL8C, RNF125, SCRG1, LIN54, THSD4, PLS1, ASB6, DCUN1D3, ATP13A4, LENG8, CSRP2, PIP4K2C, NDUFC2-KCTD14, SEC23B, SERAC1, USP48, TCIM, SCARB2, NARS1, DTWD2, CABLES1, TNFRSF10D, MAPRE2, ATP6V0A2, SETD7, TMEM170A, BCL2, TNFRSF10B, PDHX, SPEM1, ZFAND5, SIK1, TTLL1, PSENEN, TGIF2LX, SRRD, AMMECR1L, SENP5, NPTX1, DNMT3B, KLLN, CARM1, MRPS14, SON, CCNT1, ABHD2, E2F1, AP3D1, FHIT, MTSS2, TAF13, IKBKB, TGFB2, FZD4, PRP4K, RAB10, DNAJB9, FBXW2, SLC24A2, LYRM4, VPS26B, HCCS, FIGN, PPFIBP1, ZNRF3, FURIN, DHX33, RPAP1, TBC1D24, CCNT2, LPCAT2, TRPV1, DUSP19, WNT10B, LONRF1, TSPAN13, CRLF3, CBL, LMBR1L, DROSHA, DAZAP2, ADA2, CD3G, MCM4, LPXN, AKAP5, PLAGL2, PROX2, PTCD2, ANKRD33B, COA5, TARS2, SACK1B, ARB2A, FOXN2, TIGD2, POLR2E, DENND6B, TLNRD1, NPLOC4, MAPK1, XPNPEP3, LY6G5B, SETD9, WEE1, PRELID1, DDI2, ZBTB20, CSDC2, SLC17A5, MTDH, REST, RPS6KA4, PLCE1, CLPB, ANKRD40, LLPH, NAGK, ADSS2, CTNND1, IGF2R, MAP3K4, MSH6, NECAB3, ITGA5, HLA-C, SNX24, DEGS1, BRIX1, MAP2K7, SETD1B, YES1, EEF2K, COASY, BPTF, FAM168A, TCEA3, LAMC1, ZMYM1, SLC29A1, ZNF546, HNRNPF, FOXM1, BPNT1, MKLN1, ZNF584, TERF1, FN3K, PPWD1, UTP11, ZYG11A, ZCCHC8, NUP93, FRAT2, GOLGA8B, SIVA1, GABRR2, PDIK1L, NOA1, ATP6V0E1, KIF2C, CSNK1D, SPTLC2, PLEKHG5, DCAF11, DNAL1, SP140L, MIDN, SUMF2, UBE2V1, ZBTB3, SURF6, HDGF, TXNDC5, ZYG11B, ATXN7L3B, TENT2, IRAK2, KRAS, STOX2, SRSF1, EGLN3, CNNM2, KIAA0513, PLCXD1, SNRPD3, MED17, GNPTG, BBS10, CPS1, PARP11, PRKAR2A, SESN1, ATP5MC3, ZNF486, ETV3, C6orf120, SUCO, DYNC1LI2, HMGA1, CAPNS1, ATM, EIF2S2, RPS19, EIF5, ITGB8, BAG2, TAGLN2, SMC5, TRIM4, EFCAB14, SLC5A5, C10orf71, SHMT1, TNFRSF21, CD44, COL1A1, SPSB1, NEURL1B, CPA4, PTPDC1, NAA50, ACSBG1, FJX1, CERS2, PAPOLG, TRIM59, IFITM1, NFAT5, KLHL15, ZNF570, RSRC1, GAPVD1, FADS6, RCAN2, ARPP19, TUBB, ZNF251, ZNFX1, ZNF560, TMEM91, TBCCD1, ATP13A3, PITHD1, ATPAF1, CLSPN, E2F3, ZNF786, ELFN2, FLVCR1, CEMIP, ARHGAP1, TMEM209, OCIAD2, NRIP3, IRGQ, NUP98, STMP1, TMTC3, MED7, CHRNB2, HIF1A, MAN1A2, GINM1, CCNK, PARP2, RPS15A, ZDHHC6, ARHGAP35, DCAF16, ELOVL6, AQR, AHCYL2, WDCP, TAF8, CDH6, IFNLR1, METAP2, BAAT, VPS33A, MCM9, RRAS2, BTLA, PEDS1, TMEM68, TIMELESS, TMED4, RAB1B, TSPAN14, RAB11B, IQSEC2, TIPIN, MAGI3, TBX20, HNRNPU, SMS, ZNF264, NDRG1, DICER1, BCL9L, ZNF317, MED28, PIGW, ARL8B, CEP55, YWHAZ, DSPP, TWF1, VPS37B, PEAK1, ATG12, DYRK2, ZNF800, NBL1, ATAT1, DUSP2, CGNL1, CBY3, RETREG2, ZSCAN22, WT1, BEX3, DLC1, ZNF117, TMEM63A, ADD2, GSPT1, MPLKIP, CHST1, DYNLL2, EFNA5, NEURL4, AGTRAP, ARL5B, TIMM8A, H3-3B, RGMB, TPM3, ALG10B, SLITRK4, ZNF527, BAZ2B, FDXACB1, RREB1, WDR5B, VPS39, TMED7, LIPH, MCM7, SFXN4, PIN1, ABHD17C, ZNF726, EOGT, NCAPG2, PELP1, AQP6, MSRB1, CSNK2A1, FRK, HOXB3, ZFP1, RAB14, OXGR1, STAT3, TOR1AIP2, PPFIA4, MRPS27, PHLDB2, CEP43, SNTN, UBE2H, ACAP2, PPP1R15A, NRL, CRISPLD2, NUDT7, CD55, ZNF606, ALOX15, SGSM2, HAUS8, KCNK3, CCND1, CXCL16, CALM1, FBXO6, ELL2, ZC3H6, PPIF, HSPB8, APLP2, NCAPD2, ABCF1, GPR157, TSPAN3, EGF, SLPI, MSH3, SACS, ZBTB37, ZNF69, RIMS3, HLA-G, ECE1, MPZL3, RAB12, MDM4, ZNF674, LIPC, TNFRSF10A, HAVCR1, RDH13, CAPZA1, EIF5A2, RPS24, ZNF844, GDF15, PBXIP1, SCD, POC1A, USP4, USP6NL, WNT1, MRNIP, MICOS10-NBL1, SUPT7L, CFL2, PARP1, ADD1, NEDD4L, INTS15, GLUL, ROCK1, ACVR1, LETM1, ZNF703, SMC1A, TRADD, NKAP, MYO3A, SCN3B, SRSF11, GNAI3, EFNA1, BCL9, RAP1B, CD2AP, HAVCR2, ITSN2, ATP6V0B, MXI1, ZNF587, VPS37A, KMT2A, BUB1, MAP4, JOSD1, ARID3A, PTP4A1, SMC4, STK17B, PHAX, TTC39C, PLD3, NBPF10, ZNF701, LIFR, CD47, MON1B, ZNF93, NKAPD1, CLPSL1, GDF11, ROBO1, BLOC1S4, ZNF689, OR2A4, PVR, CYP27B1, F2RL2, ANTXR2, S1PR1, HOMEZ, TMED5, CALM2, MLEC, SOD2, PEBP1, ZNF641, DDX3Y, DRAXIN, NACC2, MMAB, TAFA3, FOSL2, CTSV, ZFYVE21, XKR4, CNBP, PCBP2, SERPINH1, NT5DC3, HDAC8, FRYL, FZD5, SFXN3, CDC14B, MRPL9, ESCO2, CHP1, SEC14L5, LAX1, GABARAPL1, NUDT8, AKIRIN1, KRT78, TFAP4, INTS13, SRSF7, CDK19, NPY4R, TMSB4X, LRPAP1, PTEN, ATF7IP, SH3RF2, BNIP2, PNRC2, TAOK1, CNEP1R1, SRF, ATG10, GPC5, MTHFD2, ZCCHC4, PDIA5, PUS10, FLCN, SH3BP2, MAFB, SLC25A46, DR1, POFUT2, TMEM67, ZFYVE26, CCDC127, ZNF440, MAP2K1, ZKSCAN8, SSX2B, U2SURP, HOXA13, UBE2G1, CCNA2, DHODH, AP3S2, SLC22A23, VPS26C, SEMA4F, IREB2, LIMK1, TERF2, LMLN, ZFHX3, SRD5A1, TASOR, PRR13, WDTC1, PGPEP1, UBL5, FXR1, CYTH1, MIMS1, HINT1, YWHAG, CHAC1, LHPP, TUBB2A, NUP205, TGOLN2, ELK4, TUT4, CYP51A1, ABLIM1, CEP120, FOXO3, LZIC, KLF8, TTC39B, L2HGDH, GABPB1, TRIB3, CANX, ALCAM, TMBIM6, OSTM1, KLHL32, KLF6, ARPIN, SACK1H, SMARCD1, RUNX3, TMEM11, LCLAT1, ACER3, SLC1A4, MID1, ULK1, HNF4A, PDCD4, KLF12, OTUD4, EIF1AD, TPI1, PEX2, GPR37L1, KLF7, PKMYT1, RPP30, TRIM66, GNG4, RNASEH2B, FAM151B, RNMT, SLC12A7, CEP97, SDR16C5, WASF2, CREBRF, HCAR1, IGF1R, TCTN2, TRIM39, ADAMTS4, AGAP9, ZNF134, PRXL2B, QSOX1, HGS, ARHGAP11A, TNRC6A, EZH2, KLF2, DDAH1, XIAP, C8orf33, PHLDA1, SSBP2, WASL, TCF7L2, ZNF585B, UBR1, HOXD8, PRIM1, SECISBP2L, LIX1L, EPM2AIP1, AASDHPPT, VCF1, PAK1, MTX3, HLA-A, PPM1D, GPRC5A, CCSER2, ANKRD52, CAND1, RNF187, SLC27A4, KIAA1614, SNAI1, GPATCH11, GNL1, MRPL17, AIMP1, AKAP17A, APPBP2, ZNF589, TMEM145, KCNK5, HEYL, STX7, HAUS3, NUP43, SIRT1, GUF1, RFT1, TMPRSS12, ADORA2B, KRTAP13-2, PFKP, CYP8B1, FAM217B, KPNA4, CD180, NACC1, LETMD1, STYX, STRBP, BMP3, AHDC1, PPP6R1, NHERF1, SF3B3, ZNF573, SLC35E3, SEC16A, PSD4, GXYLT1, ZNF793, CDKN1B, TRIM6, C6orf132, SUSD1, SERBP1, SLC67A2, TRPM6, TXNDC16, CREBZF, SMAD2, PARP15, MON2, IRS1, ULBP3, DDX21, RABGAP1, CNNM4, SPPL2A, AGO3, PGAP4, UGCG, SLFN12L, PDE4D, USH1G, B4GALNT1, ZNF557, RHOC, TG, MATCAP2, SLC2A5, KRT80, NUS1, H2AC11, PSAPL1, PTK6, E2F6, ILK, TNPO1, FABP3, BZW1, BKGD, PSMD11, CDC42, PTGR2, BCL10, PSPC1, C17orf75, TMEM33, B4GALT7, SIAE, NPFFR1, RAB5B, ZBTB43, RO60, TRIB1, DDX5, PTGES3L, ANKMY1, PATL1, MRRF, RSBN1L, DCPS, SGPL1, PSME3, OBI1, ZNF394, MICB, B2M, LDLR, S1PR2, NF2, SESN3, ZNF583, RNASEH1, ENPP5, STEAP2, ZNF277, PTPRE, PLEKHF2, AKR7A2, RBM8A, BMP8A, PPIG, CCDC117, SYNGR2, ZNF385A, TNFRSF13C, AGO2, SPIC, RGPD4, RNF20, LTBP4, PPP1R14C, USP22, HACD2, ZNF711, TRAPPC2, TCF23, ACTR1A, RASEF, SIGLEC9, CDC50B, RIPK4, TJAP1, ARPIN-AP3S2, STARD13, IER5, RDH10, GSR, OSBPL3, EN2, QTRT2, LYSMD3, CCNB1IP1, ATF3, SFTPB, CPM, MMS22L, NRP1, POLR1A, HAL, PAIP2, MAPK1IP1L, TSKU, PCGF3, DYRK3, JUN, UTP4, PTAR1, TMEM98, MYO18A, ETNK1, PRKD3, ZNF669, YWHAE, PHF19, CHMP1B, BTG2, GGCX, CAPRIN2, YWHAB, SLC39A7, TXNIP, CAPN15, LRATD2, ZBTB22, CDCP1, TGFBR3, TMEM184C, SLC35F6, TTC8, ATL3, SERTAD1, LUC7L, TTC9C, PLXNB1, MAPKAPK5, EPHA6, GDE1, KRTAP9-6, FOXJ2, EYA3, FKBP5, MRPL12, DPM2, ACOX1, BTBD3, PCCB, RNF38, SERTAD2, TSEN54, NME1-NME2, SDCBP, NUCB1, MAU2, GLO1, MAP3K9, MCFD2, LNPEP, ETV7, STARD7, PPP1R15B, ATXN7L3, MBL2, BECN1, CD84, SIGLEC6, PRKAB2, ALG9, RIF1, TNRC6B, RABAC1, EIF2A, ZNF460, NUDT3, CALR, GIGYF1, MLH1, SAMD4B, ABCB7, TRMT9B, ZC3H8, CDC5L, MLLT1, SNRNP27, SETD3, BBS5, ANKRD28, TNIP2, MBOAT2, TMEM239, ATAD5, XTBD1, ADGRL1, BRWD3, GTF2B, SERPINE1, PBK, SUZ12, ACBD3, DDR1, CCKBR, SLC25A45, PHF1, BCOR, TMED10, CCT6A, PCBP1, TBC1D2B, ZNF451, KDM6B, MXRA7, PGM3, MRE11, FAHD1, MRPL51, TRAF6, TYRO3, VPS4B, NR1D2, ZNF254, SLC46A3, MTPAP, YY1, FEM1C, KIF3A, MRTO4, ZFAND4, RETSAT, ZNF148, GBA1, FTO, SLC30A10, CRCP, C19orf47, C7, TTL, HSP90B1, ZNF329, PROSER3, KLK10, MMP7, SSR1, DNMT1, PLXNA3, NDUFA7, ZNF268, HLA-DRA, RAB36, SGPP2, TRMO, ESR2, SEMA7A, MET, CC2D2A, F2
